Paper: PMC2106839
Source: Rummagene, which extracts columns of genes from supplementary tables. Genes are given as human symbols even where the study used another organism, and not in the table's order.

Column: gb-2007-8-s1-s4.nxml--Target_gene
Genes (11): MAF, SOX2, FOXL2, SHOX, PITX2, SOX3, GLI3, PTCH1, POU3F4, CHD7, TWIST1
